Paper: PMC12135379
Gene lists read by software from the paper's tables and supplementary files (Rummagene). Names were converted to human gene symbols, whatever the organism studied; row order is not kept.

Column: 13287_2025_4423_MOESM1_ESM.docx-0-Primer_human
Genes (9): GAPDH, IDO1, CD86, PTGES, IL10, ITGA2, HMOX1, PTGS2, MRC1

Column: 13287_2025_4423_MOESM1_ESM.docx-1-Primer_mouse
Genes (11): CLDN2, CLDN4, HMOX1, MRC1, OCLN, NOS2, PTGS2, IL10, CD86, GAPDH, ARG1
